Gene lists read by software from the paper's tables and supplementary files (Rummagene). Names were converted to human gene symbols, whatever the organism studied; row order is not kept.

Genes (267): PIK3R5 UPK2 POU2AF1 MMP1 DBH GALR2 CCL4 FPR2 TREM2 GNAT3 BMP4 MC4R CCL21 CD3D LMX1B CD3G HLA-DRB5 LYZ KLRC2 CD209 SGCA CAMP OR2T33 GPR55 IGF2BP1 FGA CD5 FGF3 CD8B ITGAL HTR6 TRAT1 RGS18 P2RY10 GPC5 SFTPB LCK MUC13 IL18RAP S1PR4 KLK2 CD163 PLG ABI3BP MDGA2 SLIT1 MAG PDCD1 FOXP3 PMCH CD86 RGS1 ADH1B SFRP4 FGD2 C3AR1 CCRL2 CTLA4 GAL CCR5 BLK DOCK2 EVX1 AOC1 TLR7 SELL PAX7 IL2RA KCNH5 CD80 MUC21 RNF128 CD27 KLRD1 CCR7 ADIPOQ PRSS1 GPR65 ITGAX FASLG CLEC4M CCR2 GZMB GATA1 PRF1 GPR18 PLIN1 ARHGAP9 HLA-DRB1 TNFRSF9 CYP3A7 JCHAIN NCF4 GCGR GRM5 FGFR3 KLRC1 FOXG1 NTS CD14 PAX2 APCS PAX5 P2RY12 TNFSF13B FCER1G CXCL13 CCL17 EFNA2 CCR8 LY96 IL12RB1 TFF1 SH2D1A FCGR2B UBASH3A KCNQ2 SIGLEC14 FCGR2A PTF1A CCL20 C7 GZMA HTR1E PTPN22 PTH2 OR2V1 SIX3 SLA AQP4 PLA2G4F MYOD1 NPSR1 FCGR3A MAFA CD48 UTS2R PROK2 CIDEC RGS7 FYB1 DAB1 MMP9 RHOH PHEX GPR17 ARHGAP36 RET P2RY13 PNOC CYP26B1 CALCA NKX2-1 ITK NEUROD1 SFRP5 KLK4 LTA CD40LG FPR3 KCNA3 ANPEP CD180 CXCR3 CD3E XCR1 ITGB2 IFNG IL2 IL21R POU3F2 CD247 SERPINA1 CALB2 GRAP2 CCR4 PHOX2A CCL19 COL9A3 HELT KNG1 COL4A3 SLC2A2 CXCL9 CCL23 MUCL1 CD36 CCL5 ARHGAP15 ADH7 CXCR6 MYOG TAGAP ELSPBP1 PTPRC OR2T8 GDF5 HRH3 BTK TPTE2 CASR UGT1A6 RIMS1 IGF2 GABRA2 FMO3 OPRK1 CCL8 CYP2F1 IL2RG MUC2 CD274 CCKBR CXCL10 CD2 DOK2 CD38 FGR FPR1 CTSS IL7R CSF1R CD8A TYROBP PLA2G2A KCNQ3 CXCR5 PROKR2 CXCL11 PDCD1LG2 CHRM1 PIK3CG C1QC ALOX5AP CCL3 IL17A NPFFR2 CCR6 SRGN ITGAM WNT7A DRD5 SOSTDC1 CD28 NCF2 ZAP70 CCL7 IRF4 OR11H4 IGLL5 PLD4 ASCL1 OTX2 ZBP1 FGB PDX1 MUC5B ADCYAP1 EOMES CYP2C9 C1QA GABRG2 PLA2G4D CGA FCER1A QRFPR CYBB
Column: jcav13p0496s3.xlsx-Sheet1-Unnamed_28; jcav13p0496s3.xlsx-Sheet2-Unnamed_28
Caption: Supplementary table 3: Correlation network of pan-cancer  Click here for additional data file

Paper: PMC8771530 (part 4 of 4)
